Paper: PMC12504412 (part 2 of 3)
Source: Rummagene, which extracts columns of genes from supplementary tables. Genes are given as human symbols even where the study used another organism, and not in the table's order.

Column: 12015_2025_10972_MOESM6_ESM.xlsx-Sheet1-gene_name
Genes (1984): AADAT AATF ABCB1 ABCB4 ABCC8 ABCD4 ABHD12 ABHD14B ABHD18 ABLIM1 ABRAXAS1 ABTB2 ABTB3 ACBD4 ACCS ACKR3 ACLY ACP6 ACSL4 ACTA2 ACTB ACTC1 ACTG1 ACTN2 ACVR2A ADA ADAMTS10 ADAMTS12 ADAMTS15 ADAMTS16 ADAMTS18 ADAMTS2 ADAMTS4 ADAMTS5 ADAMTS6 ADAMTSL1 ADAMTSL4 ADAT2 ADCY2 ADCY7 ADCYAP1R1 ADD1 ADGRB1 ADGRG1 ADGRL3 ADGRV1 ADO ADRM1 ADSS1 AFG2B AGAP3 AGAP9 AGO2 AGPAT3 AHNAK AHNAK2 AK5 AKAP12 AKAP6 AKNA ALCAM ALDH16A1 ALDH1A1 ALDH9A1 ALYREF AMFR AMIGO2 AMMECR1L ANGEL1 ANKDD1A ANKH ANKRD1 ANKRD18A ANKRD33B ANKRD34B ANKRD36C ANKRD42 ANKRD46 ANKS1B ANOS1 ANP32A ANXA2 ANXA9 AP1G2 AP1M1 AP1S2 AP2A2 AP3B1 APC APCDD1 APOBEC3C APOL2 APOO APPBP2 ARAP3 ARF6 ARFGEF3 ARG2 ARGLU1 ARHGAP10 ARHGAP18 ARHGAP21 ARHGAP22 ARHGAP27 ARHGAP28 ARHGAP35 ARHGAP39 ARHGAP42 ARHGAP45 ARHGDIA ARHGEF2 ARHGEF4 ARHGEF40 ARHGEF9 ARID3C ARID5B ARL3 ARL4A ARL4C ARL6IP6 ARMC7 ARMC9 ARPC3 ARPC5 ARPC5L ARRDC3 ARSB ARSG ARX ASAP2 ASF1B ASPHD2 ASPNAT ASS1 ATE1 ATG4D ATOH8 ATP10D ATP1A2 ATP1B1 ATP6V1D ATP6V1G1 ATP6V1G2 ATRIP ATRNL1 ATXN1 ATXN10 ATXN7L3 AUH AXIN1 AXL AZIN1 AZIN2 B3GALT1 B3GALT6 B4GALT6 B9D2 BAD BAMBI BASP1 BAZ1A BAZ1B BBS9 BCAM BCAP31 BCAR1 BCAR3 BCCIP BCL11A BCL2 BCL2L11 BCR BEGAIN BEX2 BEX3 BLACAT1 BLCAP BLVRA BMF BMP2 BMP6 BMP7 BMPR2 BOK BRD8 BRK1 BRMS1 BST2 BTG1 BTN3A1 BTN3A2 BUD31 BZW1 BZW2 C1RL C1orf35 C1orf54 C2CD4C C2orf72 C4orf33 C6orf120 C6orf47 C8orf58 CA12 CA14 CA8 CAB39 CABP7 CACHD1 CACNA1A CACNA1E CACNA2D1 CACNB2 CACNB4 CACNG7 CADM2 CADPS CALCRL CALM1 CALM3 CAMK2A CAPN6 CARHSP1 CARMIL1 CARMIL3 CASD1 CASKIN2 CASP3 CASP7 CASZ1 CAVIN1 CBX7 CCAR2 CCDC191 CCDC33 CCDC40 CCDC80 CCDC88C CCKBR CCM2 CCN2 CCNB1IP1 CCND1 CCNJL CCT5 CD200 CD2BP2 CD4 CD47 CD82 CD83 CD99 CDC25A CDC42EP3 CDC6 CDCA4 CDH11 CDH13 CDH2 CDH20 CDH23 CDH7 CDK14 CDK18 CDK5 CDK5R1 CDK5RAP3 CDK6 CDKN1B CDKN2B CDO1 CEBPG CEL CELF5 CEMIP2 CENPB CEP126 CEP152 CEP44 CEP89 CERK CES2 CETN2 CFAP20DC CFAP263 CFAP418 CFAP46 CFL1 CGNL1 CGREF1 CHAC1 CHAF1A CHD4 CHDH CHIC2 CHL1 CHML CHMP4B CHPF CHRDL1 CHRNA4 CHST1 CHST10 CHST15 CHST3 CHST6 CIART CIMAP3 CISD1 CLCN2 CLCNKB CLDN10 CLDN11 CLDN19 CLDN6 CLEC18A CLEC18B CLEC18C CLIC6 CLIP2 CLMP CLN8 CLSTN2 CLU CMTM5 CMTM8 CNDP2 CNN3 CNNM1 CNP CNTN1 CNTN6 CNTNAP2 CNTNAP3 CNTNAP3B COBL COCH COL11A1 COL18A1 COL1A1 COL1A2 COL22A1 COL24A1 COL26A1 COL3A1 COL4A5 COL4A6 COL5A1 COL5A3 COLEC12 COLGALT2 COQ7 COQ8A CORO2A CORO6 CP CPAMD8 CPE CPNE8 CPSF2 CPSF6 CRABP1 CRABP2 CRACR2B CREB3L1 CREB5 CREBRF CREG1 CREG2 CRIP2 CRISPLD1 CSF1 CSMD2 CSNK1D CSRNP3 CSTPP1 CTDP1 CTDSP1 CTDSPL CTNNA1 CTNNA2 CTNND2 CTSC CTSD CTTNBP2 CTXN1 CUEDC1 CUEDC2 CUL1 CUX1 CUX2 CX3CL1 CXADR CYB5D2 CYB5R2 CYB5R3 CYLD CYP26B1 CYP27C1 CYP2S1 CYTH1 CYYR1 DAAM2 DAB1 DAB2 DACH1 DAXX DBX1 DCAF8 DCBLD2 DCDC1 DCTN3 DDAH2 DDIT4L DDR1 DDX1 DDX25 DDX31 DDX39B DDX3X DENND11 DENND5B DGCR2 DGKE DGLUCY DHFR DHRS13 DHRS3 DHX16 DIPK2A DISP3 DKK3 DLG2 DLK1 DLX1 DLX2 DLX5 DMKN DMRT3 DMRTA2 DMTF1 DNAAF11 DNAAF5 DNAH7 DNAI3 DNAJA2 DNAJB4 DNAJC11 DNAJC12 DNAJC15 DNAL1 DNER DNM1 DNMT3B DOCK11 DOCK3 DOCK5 DOK5 DPH1 DPP10 DPP3 DPP7 DPPA4 DPY19L2 DPYD DPYSL2 DPYSL4 DPYSL5 DRC1 DRC11 DRC9 DRD4 DRP2 DSC2 DSC3 DSTN DTNA DTX4 DUSP15 DUSP16 DUSP4 DYM DYNLT1 DYNLT2 DYRK4 DZIP1L E2F1 EAPP EBAG9 EBF2 EBF3 EBNA1BP2 ECEL1 EDA EDA2R EDIL3 EEF1B2 EEPD1 EFEMP1 EFHD1 EFHD2 EFNA4 EFNA5 EFNB1 EFNB2 EGF EGFR EGLN1 EGR3 EHD3 EID1 EID2 EID2B EIF2AK4 EIF2S3 EIF3E EIF3F EIF3H EIF3L EIF4A3 EIF4G2 EIF5A ELAPOR2 ELAVL1 ELF4 ELFN2 ELK3 ELMO1 EMC10 EMC2 EMC8 EMID1 EMILIN1 EMILIN2 EMILIN3 EML1 EMP1 ENC1 ENGASE ENO3 ENOPH1 ENOSF1 ENPP2 ENTPD1 ENTPD4 EOMES EPB41L3 EPB41L4A EPG5 EPHA4 EPHA5 EPHA7 EPHB1 EPHB2 EPHB3 EPHX2 EPM2AIP1 EPPK1 ERBB2 ERBB4 ERBIN ERMAP ERMP1 ERO1B ERV3-1 ESPN ESRRG ESYT2 ETS1 EXOSC4 EXT1 EYA4 EZR F2RL1 F3 FABP7 FADD FAM111B FAM114A1 FAM117A FAM13A FAM13C FAM171B FAM181A FAM181B FAM184A FAM185A FAM217B FAM219A FAM222A FASTKD1 FAT4 FBLIM1 FBLN1 FBLN2 FBLN5 FBXL14 FBXL19 FBXL2 FBXL7 FBXO16 FBXO21 FBXO32 FBXO36 FBXO41 FBXO7 FBXW7 FEN1 FER1L5 FEZ1 FEZ2 FEZF2 FGD6 FGFR1 FGFR2 FGFR3 FHL1 FIGNL1 FILIP1 FJX1 FKBP5 FLRT2 FN3KRP FNBP1L FOXG1 FOXI3 FOXJ1 FOXK1 FOXN2 FOXP1 FPGT FRAS1 FRAT2 FRMD3 FRMD8 FRMPD3 FRZB FUBP1 FURIN FUT9 FXYD5 FZD5 FZD7 G0S2 GAB2 GABRA2 GABRA5 GABRB2 GAD1 GALNT10 GALNT12 GALNT13 GALNT18 GALNT2 GALT GARNL3 GAS1 GAS2L1 GATM GCNT2 GDF7 GDI1 GEMIN4 GFRA1 GFRA2 GGA2 GGNBP2 GGT1 GIPC1 GIPR GJA1 GJD2 GLB1L3 GLDC GLI3 GLIPR2 GLIS2 GLIS3 GLOD4 GLYATL1 GLYCTK GMFB GMNN GNB1 GNB2 GNG12 GNL1 GOLM2 GORAB GPBP1L1 GPC3 GPC4 GPCPD1 GPM6A GPM6B GPR135 GPR137 GPR161 GPR162 GPR173 GPR176 GPR63 GPT2 GRAMD1B GRAMD2B GRB2 GREB1L GREM2 GRHPR GRIA1 GRIK2 GRIK5 GRIN2A GRIN2B GRK5 GRK6 GRSF1 GSDMD GSE1 GSR GSTM2 GSTP1 GSX2 GTF2F2 GTF2IRD2B GUCY1A1 GUCY1A2 GYG2 GYPC H2AZ1 H2AZ2 HABP4 HACD4 HAUS2 HBEGF HCFC1R1 HDAC8 HDC HDGFL2 HEATR5A HEMK2 HES6 HES7 HIGD1A HIP1 HIRIP3 HK1 HLA-DOA HLA-DQB1 HLA-DRB1 HMCES HMCN1 HMGA1 HMGA2 HMGB3 HMGCLL1 HNRNPH2 HOOK1 HPCAL4 HPS3 HPSE2 HRC HRH2 HS6ST1 HSD17B11 HSD17B14 HSD17B7 HSD17B8 HSDL1 HSDL2 HSP90AA1 HTATSF1 HTR2C HTRA1 HUNK IBTK ID1 ID2 ID3 ID4 IDH1 IFFO2 IFT22 IFT38 IFT54 IFT57 IFT81 IGF1R IGFBP3 IGFBP4 IGFBP5 IGFBP7 IGFL4 IGSF1 IGSF11 IGSF21 IKZF5 IL11RA IL13RA1 IL17RC IMPDH1 INAFM1 INAFM2 INMT INPP5A INPP5J INSIG1 IP6K2 IP6K3 IQCE IQSEC2 IQSEC3 IRF2BP1 IRF2BPL IRS1 ITGA1 ITGA2 ITGA2B ITGA6 ITGB5 ITGB8 ITIH5 ITPA ITPKB ITPRID2 ITSN1 JAG1 JAK1 JAK2 JAK3 JAM2 JAM3 JAZF1 JDP2 JPH4 JUP KANK3 KANK4 KATNB1 KAZN KCNH8 KCNIP2 KCNIP3 KCNJ13 KCNK5 KCNMB4 KCP KCTD12 KCTD13 KCTD5 KDM4A KDM4B KDM6A KDR KHDC4 KHDRBS2 KIAA1217 KIAA2013 KIF13A KIF1B KIF1C KIF21A KIF26B KIF3B KIFBP KIFC3 KIRREL1 KITLG KLF10 KLF15 KLHL13 KLHL14 KLHL5 KLHL7 KMT2D KRCC1 KRT19 L3HYPDH L3MBTL1 LACTB LAMA4 LANCL2 LAP3 LARGE1 LASP1 LASP1NB LCN9 LDB2 LEFTY2 LEMD1 LENG8 LETM2 LHFPL2 LHFPL6 LHX5 LHX9 LIMA1 LIMCH1 LIMD2 LIN28A LIN28B LINGO1 LINGO2 LITAF LIX1 LIX1L LLGL2 LMAN1 LMBR1L LMNA LMNB1 LMNB2 LMO1 LMO2 LMO3 LMOD1 LMX1A LOXL1 LOXL2 LPCAT1 LPIN1 LPIN3 LPL LRATD1 LRIG1 LRP2 LRP2BP LRP4 LRRC17 LRRC23 LRRC3 LRRC4 LRRC47 LRRC8C LRRC8D LRRN1 LRRTM3 LSR LTBP2 LUC7L3 LUM LY6E LY6H LYN LYPD1 LYPD6 LYST LZTS1 MACROH2A1 MAD1L1 MAF MAGED1 MAMDC2 MAML2 MAN2B2 MAOB MAP1LC3B MAP1S MAP2 MAP2K1 MAP3K12 MAP4 MAP7 MAPK1 MAPKAP1 MAPKAPK2 MARCHF1 MARCHF2 MARCKS MASP1 MAT2A MATN2 MBD4 MBIP MBNL1 MBNL3 MCTP1 MCUR1 MDK ME1 MED12L MED28 MEF2C MEGF10 MEGF8 MEGF9 MEIS1 MEIS2 MELTF MERTK MESD METAP1D METTL17 MFAP3L MFHAS1 MGAT4B MICAL1 MID1 MIDEAS MIF4GD MINDY1 MIPEP MIPOL1 MKNK2 MLC1 MLF1 MLH1 MLLT1 MMP14 MMP2 MOB3A MORF4L1 MORN4 MPPED1 MPZ MRFAP1 MRGBP MROH8 MRPS25 MRS2 MSI2 MSRB3 MST1 MSX1 MSX2 MTARC2 MTCL1 MTDH MTERF4 MTM1 MTMR7 MTR MVB12B MXD1 MXRA5 MYBL1 MYBL2 MYO15A MYO1E MYO7A MYO9A N4BP2L1 N4BP3 NAALAD2 NAB2 NALF2 NANP NARS2 NAV1 NBAS NBL1 NBPF1 NBPF15 NBPF8 NCOA6 NCR3LG1 NDFIP1 NDNF NDRG2 NDST4 NDUFAF6 NECAB2 NECTIN2 NEDD4 NEDD9 NEFL NEGR1 NEK11 NELL2 NENF NEU3 NEUROD1 NEUROG2 NFATC1 NGFR NGRN NHLH1 NHLH2 NHSL1 NHSL2 NIBAN2 NICOL1 NID1 NID2 NINL NKD1 NLK NME7 NMNAT3 NMU NOCT NOL4 NOMO3 NOS2 NOS3 NOTCH3 NOTCH4 NPAS1 NPC2 NPTN NPTX2 NQO1 NR2C2 NR2F1 NR2F2 NRARP NRAS NRBF2 NRG1 NRIP3 NRN1 NRSN2 NRXN3 NSUN7 NTN1 NTRK2 NTRK3 NUAK1 NUCLEOLIN NUDC NUDT16 NUDT16L1 NUMBL NUP62CL NXN OCLN ODAD2 ODAD4 ODC1 OGDH OGT OLFM2 OLFML2A OLFML2B OLIG2 OPN3 OSBPL10 OSBPL11 OSBPL3 OSBPL5 OSBPL6 OSBPL7 OSCP1 OTX1 OTX2 OXA1L OXTR P3H2 PABIR1 PABIR3 PABPC1L PABPC4L PACSIN1 PACSIN2 PACSIN3 PAF1 PAIP1 PALD1 PALM3 PAPPA PAPSS1 PAQR7 PARD6G PARN PARP16 PARVB PASK PAX6 PAXBP1 PBX1 PBX3 PCBD1 PCDH1 PCDH10 PCDH7 PCDHA7 PCDHAC2 PCDHB15 PCGF5 PCGF6 PCLO PCNA PCNX2 PCSK1N PCSK9 PCYT1B PDCD5 PDCL3 PDE1A PDE4B PDE4DIP PDE6D PDGFA PDGFB PDGFD PDGFRA PDIA3 PDLIM2 PDLIM3 PDLIM5 PDP1 PDPN PDXK PDZD4 PDZRN3 PEG10 PELI1 PER1 PGAP4 PGAP6 PGBD2 PGBD5 PGGHG PHAX PHC1 PHF11 PHF13 PHF23 PHKA1 PHLDA1 PHLDB1 PHYH PHYHIP PI15 PIAS1 PIAS4 PIBF1 PIGP PIK3IP1 PINX1 PIP4P2 PIP5K1B PITPNA PKDCC PKIB PKIG PKMYT1 PKP2 PLA2G15 PLA2G3 PLAAT3 PLCD1 PLCE1 PLCL1 PLEKHA1 PLEKHA2 PLEKHA7 PLEKHB1 PLEKHD1 PLEKHF2 PLEKHG1 PLEKHG2 PLEKHG3 PLEKHH1 PLEKHH2 PLEKHM3 PLIN3 PLLP PLP1 PLPP1 PLPP3 PLPPR3 PLTP PLXDC2 PLXNA2 PLXNB1 PLXNB2 PLXND1 PMEPA1 PMP22 PNCK PNISR PNMA3 PODXL POFUT1 POLR3E POLR3H POLR3K PON2 POU3F3 POU3F4 PPARGC1A PPIB PPIC PPIL6 PPL PPM1G PPM1K PPOX PPP1CA PPP1R10 PPP1R14C PPP1R18 PPP1R26 PPP1R3C PPP1R3D PPP1R3E PPP1R7 PPP4R4 PPP6R1 PRAG1 PRDM16 PRDM5 PRELID2 PRELP PREPL PREX1 PREX2 PRIM1 PRIMA1 PRKACB PRKAG2 PRKAR1A PRKAR2B PRKCB PRKCG PRMT2 PRMT8 PROM1 PROX1 PRPF18 PRPS1 PRRX1 PRSS23 PRSS33 PRTG PRUNE2 PRX PRXL2B PSAP PSAT1 PSD PSD2 PSD3 PSMB2 PSMC2 PSMC3IP PSMC5 PSMD1 PSMD12 PSMD2 PSPH PTCH1 PTCHD1 PTGS1 PTH1R PTK2 PTOV1 PTP4A3 PTPDC1 PTPN5 PTPRE PTPRH PTPRJ PTPRM PTPRO PTPRZ1 PTTG1IP PTX3 PURA PWWP3B PYGB PYGL PYGM QKI QPRT RAB10 RAB11FIP1 RAB11FIP2 RAB11FIP3 RAB11FIP4 RAB1B RAB27B RAB2A RAB31 RAB36 RAB38 RAB7A RAB8B RAB9A RABL2B RACK1 RAD52 RADIL RAI14 RALGPS2 RANBP1 RAP1GAP RAP1GAP2 RAPGEF1 RAPGEF2 RAPGEF5 RARB RASA3 RASAL2 RASD1 RASGEF1A RASGEF1C RASL10B RASL11B RASSF7 RAVER1 RAX RBBP8 RBM20 RBM24 RBM4 RBM42 RBM4B RBMS1 RBP1 RBPMS RBPMS2 RCAN2 RCAN3 RCC1 RCCD1 RCL1 RDH10 RDM1 RDX RECK REEP5 RELL2 RERE REST RFTN1 RFX3 RFX4 RGPD8 RGS10 RGS20 RGS5 RHBDD2 RHEB RHOBTB3 RHOT1 RHOU RIC3 RIC8A RIC8B RIMBP2 RIMS1 RIPK1 RIPOR2 RIPOR3 RNF141 RNF175 RNF182 RNF187 RNF40 RNH1 RNPC3 RNPEPL1 ROBO1 ROBO2 ROR1 RORB RPA1 RPGR RPIA RPL10 RPL10A RPL18A RPL19 RPL23 RPL23A RPL27 RPL29 RPL3 RPL30 RPL32 RPL35A RPL37 RPL37A RPL39 RPL5 RPLP0 RPS11 RPS13 RPS18 RPS27 RPS28 RPS29 RPS4X RPS8 RPUSD1 RRP7A RSPO2 RSPO3 RTF2 RTKN2 RTL1 RTN4 RUVBL1 S1PR3 SAE1 SALL3 SAMD1 SAMD11 SAMD4B SAMD5 SAP30L SAT1 SATB1 SAXO2 SCAF4 SCAMP5 SCARF2 SCG5 SCGN SCML1 SCML2 SCN4A SCNN1D SCOC SCRG1 SCRIB SCUBE1 SCUBE2 SCUBE3 SDC2 SDK1 SEL1L3 SELENBP1 SELENOK SEMA3A SEMA3C SEMA3D SEMA4D SEMA5A SEMA6A SENP6 SEPTIN6 SEPTIN9 SERPINB9 SERPINE2 SERPINF1 SESN2 SF3B2 SFRP1 SFRP2 SFT2D2 SFXN4 SGIP1 SGPL1 SGSM1 SH2B2 SH2D5 SH3BP4 SH3BP5 SH3GL1 SH3GL3 SH3KBP1 SH3PXD2A SHF SHISA2 SHISA9 SHROOM4 SHTN1 SIDT2 SIPA1L3 SKP2 SLBP SLC11A2 SLC12A2 SLC15A4 SLC16A10 SLC16A7 SLC16A9 SLC17A9 SLC1A3 SLC1A4 SLC22A23 SLC22A31 SLC25A1 SLC25A24 SLC25A25 SLC25A26 SLC25A27 SLC25A4 SLC29A1 SLC2A10 SLC2A12 SLC32A1 SLC35D1 SLC35D2 SLC35F2 SLC35G1 SLC38A10 SLC38A5 SLC39A8 SLC43A2 SLC44A2 SLC4A3 SLC4A4 SLC5A6 SLC66A1 SLC68A1 SLC8A1 SLC8A2 SLC9D1 SLCO1A2 SLCO3A1 SLF1 SLIT1 SLIT2 SLIT3 SLITRK2 SLTM SMAD3 SMAD6 SMAP1 SMARCA5 SMARCB1 SMC3 SMCO4 SMG1 SMIM13 SMIM14 SMIM15 SMNDC1 SMOC1 SNCG SNN SNRNP25 SNTB2 SNX25 SNX32 SNX8 SOCS2 SORBS1 SORBS2 SORBS3 SORCS2 SORD SOX13 SOX3 SOX6 SOX8 SPA17 SPARC SPART SPATA31H1 SPATS2L SPECC1L SPEF2 SPIN3 SPINT2 SPIRE1 SPIRE2 SPOCK1 SPP1 SPR SPRING1 SPRY2 SPRY4 SPRYD3 SPSB1 SPSB4 SPTAN1 SQSTM1 SRC SRGAP2 SRGAP2C SRGAP3 SRSF3 SRSF5 SSBP2 SSBP3 SSC4D SSNA1 SSPN ST3GAL2 ST3GAL3 ST3GAL5 ST6GAL1 ST6GAL2 ST8SIA1 ST8SIA4 STARD4 STC1 STIM2 STK32A STK32C STK39 STON1 STON2 STOX1 STRA6 STRIP1 STUB1 STX1A STXBP6 SUCLG1 SUCO SUFU SULF2 SULT1C4 SULT4A1 SUMF1 SUPT16H SUPT3H SUSD2 SUSD4 SUSD6 SYBU SYDE1 SYDE2 SYNJ2 SYNM SYNPO SYT17 SYT6 SYTL2 TAC3 TAF4B TAFA5 TAGLN2 TAMALIN TANC1 TAP2 TARS1 TASOR TBC1D1 TBC1D16 TBC1D4 TBC1D9 TBCB TBCE TCEA1 TCEA2 TCEAL9 TCF19 TCF4 TCIM TCTN2 TEK TENM1 TENT4A TENT5B TESMIN TFAP2C TFDP2 TGFB2 TGFBR1 TGFBR3 TGIF1 TH THBS1 THOC6 TIGD1 TIMM10B TIMM23 TIMMDC1 TIMP2 TINCR TJP3 TK1 TKTL1 TLCD3A TLN1 TLN2 TMEM115 TMEM117 TMEM120A TMEM131L TMEM132B TMEM132C TMEM132D TMEM138 TMEM145 TMEM147 TMEM14A TMEM158 TMEM164 TMEM168 TMEM184B TMEM200A TMEM203 TMEM221 TMEM260 TMEM38B TMEM47 TMEM63A TMEM63C TMEM64 TMEM65 TMEM74 TMEM97 TMPRSS5 TMSB10 TMSB4X TNC TNFRSF19 TNIK TNIP2 TNNT1 TNRC6B TNRC6C TNS1 TOB2 TOMM34 TOP2B TP53 TPBG TPM3 TPPP3 TPRN TRABD2A TRAF6 TRANK1 TRDMT1 TRERF1 TRH TRIM14 TRIM2 TRIM3 TRIM45 TRIM52 TRIM56 TRIM6 TRIM66 TRIM71 TRIM9 TRMT10B TRNP1 TRPC4 TRPM3 TRPM4 TRPV3 TSC22D3 TSEN34 TSHZ2 TSPAN15 TSPAN3 TSPAN31 TSPAN5 TSPOAP1 TTBK1 TTC14 TTC23 TTC32 TTC7A TTF1 TTLL1 TTYH2 TUB TUBB2A TUBB6 TUNAR TVP23A TXNDC12 U2AF1 UBAC1 UBB UBE2A UBE2D2 UBE2I UBE2Q1 UBL3 UBTF UCK1 UGT8 UHRF1 ULK2 UNC5C UNC5D UNC93B1 UNCX UPF1 UPP1 UQCC3 USP1 USP3 USP39 USP43 USP44 USP46 USP53 UTP18 VAMP1 VAMP2 VANGL2 VARS1 VASN VAX1 VCAM1 VCP VDAC1 VDAC2 VGF VGLL3 VOPP1 VPS37D VSTM2L VSTM4 VWA1 VWCE WBP4 WDR17 WDR75 WFDC2 WFS1 WIPF3 WLS WNK2 WNT5A WNT7A WNT7B WNT8B WSCD1 WWC1 WWC2 WWC3 XBP1 XDH XYLT1 YAP1 YARS1 YWHAZ ZBED8 ZBTB20 ZBTB25 ZBTB26 ZBTB40 ZBTB41 ZBTB47 ZBTB8A ZBTB8B ZC3H12B ZC3H4 ZC3HAV1 ZDHHC11B ZFAND5 ZFHX2 ZFHX3 ZFHX4 ZFP36L2 ZHX2 ZIC2 ZIC3 ZIC5 ZMAT4 ZMPSTE24 ZNF112 ZNF117 ZNF141 ZNF169 ZNF175 ZNF207 ZNF275 ZNF280C ZNF33B ZNF385B ZNF385D ZNF397 ZNF418 ZNF423 ZNF425 ZNF438 ZNF441 ZNF48 ZNF503 ZNF506 ZNF516 ZNF536 ZNF546 ZNF589 ZNF608 ZNF682 ZNF69 ZNF703 ZNF704 ZNF718 ZNF738 ZNF771 ZNF774 ZNF780B ZNF789 ZNF793 ZNF827 ZSCAN23 ZSWIM9

Column: 12015_2025_10972_MOESM7_ESM.xlsx-Sheet1-gene_id
Genes (2475): AAK1 AASS AATF ABAT ABCA3 ABCC1 ABCC4 ABCE1 ABCG1 ABHD14A ABHD3 ABLIM2 ABTB3 ACACB ACKR3 ACOT9 ACSF2 ACTC1 ACTL6A ACTN4 ACTR3B ADAM15 ADAM22 ADAM23 ADAM9 ADAMTS12 ADAMTS15 ADAMTS3 ADAMTS9 ADAMTSL1 ADARB1 ADCY1 ADCY5 ADCYAP1 ADCYAP1R1 ADD3 ADGRA1 ADGRB1 ADGRD1 ADGRL1 ADGRV1 AFF2 AFG2A AFMID AGAP2 AGBL5 AGO4 AGPAT2 AGTRAP AHCY AHDC1 AHNAK AJAP1 AJM1 AJUBA AK7 AKAP3 AKAP5 ALCAM ALDH1L2 ALDH5A1 ALDH9A1 ALG8 ALK ALPL ALYREF AMER2 AMER3 AMMECR1 AMPD2 ANGPTL2 ANK1 ANKFY1 ANKRD13A ANKRD55 ANKRD6 ANKRD9 ANKS1A ANKS6 ANLN ANO6 ANOS1 ANP32A ANP32B ANP32E ANTXR1 ANXA1 ANXA2 ANXA5 AOC2 AOPEP AP2A1 AP2M1 AP3B1 AP3B2 APBB1 APC2 APCDD1 AR ARG2 ARHGAP1 ARHGAP10 ARHGAP11A ARHGAP15 ARHGAP28 ARHGAP33 ARHGAP35 ARHGAP36 ARHGEF12 ARHGEF26 ARHGEF39 ARHGEF9 ARID1B ARID5A ARID5B ARL10 ARL4A ARL6IP6 ARMC3 ARMCX1 ARNT2 ARPP21 ARRB1 ARX ASF1B ASGR1 ASIC4 ASPHD2 ASPM ASS1 ASTN1 ASXL3 ATAD2 ATF1 ATF3 ATIC ATN1 ATOH7 ATP11A ATP13A2 ATP2A3 ATP2B2 ATP2B4 ATP6V0A1 ATP6V0C ATP6V0E2 ATP8A1 ATP8A2 ATP9A ATRNL1 ATRX AURKA AURKB AVL9 AXL B2M B3GALNT2 B3GALT1 B3GALT2 B3GAT1 B3GLCT B3GNT5 B4GALNT1 B4GALT1 BAG3 BAMBI BARD1 BARHL2 BARX1 BAZ1A BBC3 BCAR3 BCAT1 BCCIP BCKDHB BCL2L11 BCL2L12 BCL7A BCL9 BDH2 BEND7 BET1 BHLHE22 BHLHE23 BHMT BIRC5 BLCAP BLM BMF BMP2 BMP7 BMPR1B BOC BRCA1 BRD7 BRINP1 BRIP1 BRPF3 BSN BTBD17 BTBD3 BTBD9 BTG2 BTG3 BTN2A2 BTRC BUB1 BUB1B C11orf96 C17orf58 C18orf54 C1QL1 C1orf50 C1orf53 C22orf42 C2CD3 C2CD4C C4orf46 C6orf118 CA11 CA8 CAAP1 CABIN1 CABLES1 CABLES2 CABP1 CABP7 CACHD1 CACNA1C CACNA1E CACNA2D2 CACNB2 CACNB3 CACNG6 CACNG7 CACNG8 CADPS CALB1 CALCOCO2 CALD1 CALR CAMK1D CAMK1G CAMK2A CAMK2B CAMK2G CAMK4 CAMKK1 CAMSAP1 CAMTA1 CAND2 CAP2 CAPN1 CAPN5 CAPN6 CASK CASKIN1 CASP3 CASP7 CASTOR2 CASZ1 CAVIN1 CBFA2T2 CBFB CBLN1 CBLN2 CBX5 CBX6 CBX8 CCDC146 CCDC150 CCDC18 CCDC184 CCDC28B CCDC3 CCDC33 CCDC34 CCDC59 CCDC77 CCDC80 CCDC85A CCDC86 CCDC88A CCDC88B CCDC88C CCNA2 CCNB1 CCNB1IP1 CCNB2 CCND1 CCNO CCSAP CD164 CD55 CD83 CD99 CDC14A CDC20 CDC20B CDC25B CDC25C CDC45 CDC6 CDC7 CDCA2 CDCA3 CDCA4 CDCA5 CDCA7 CDCA7L CDCA8 CDH10 CDH12 CDH20 CDH22 CDH6 CDHR2 CDK1 CDK16 CDK18 CDK2 CDK2AP2 CDKAL1 CDKN1A CDKN1C CDKN3 CDS2 CDT1 CDYL CELF1 CELF4 CELF5 CELSR1 CELSR3 CEMIP2 CENPA CENPE CENPF CENPH CENPI CENPK CENPL CENPM CENPN CENPU CENPW CEP135 CEP152 CEP170B CEP44 CEP55 CEP76 CEP83 CERKL CETN3 CFAP298 CFAP43 CFAP52 CFAP57 CFC1 CGNL1 CHAF1A CHAF1B CHD1L CHD3 CHD9 CHEK2 CHGA CHL1 CHMP2B CHN2 CHODL CHPT1 CHRAC1 CHRDL1 CHRM4 CHRNA1 CHRNA3 CHRNA5 CHRNB1 CHRNB2 CHRNB4 CHST1 CHST15 CHST2 CHST3 CHST8 CIB1 CIC CILP2 CIMAP3 CIP2A CKAP2 CKAP2L CKS1B CKS2 CLASP2 CLINT1 CLIP2 CLMN CLN6 CLOCK CLSPN CLVS1 CLVS2 CLYBL CMC1 CMSS1 CMTM3 CMTM6 CNIH2 CNKSR2 CNN3 CNNM2 CNPY3 CNR1 CNTLN CNTN2 CNTN6 CNTNAP4 COCH COL11A1 COL18A1 COL1A1 COL1A2 COL22A1 COL2A1 COL4A5 COL4A6 COL5A1 COL5A2 COL6A2 COLEC12 COPG2 COQ2 CPAMD8 CPE CPLX2 CPNE2 CPS1 CPT1A CPT1C CRABP1 CREB3L2 CREB5 CREG2 CRISPLD1 CRLS1 CROT CRTAP CRTC1 CRYBG3 CRYZ CSDC2 CSMD2 CSMD3 CSRNP2 CSRNP3 CTDSP1 CTIF CTNNAL1 CTNND2 CTSC CUL1 CUX2 CX3CL1 CXCR4 CXXC4 CYB5A CYBA CYGB CYLD CYP26B1 CYP46A1 CYTH1 DAB1 DAB2IP DACH1 DACH2 DACT1 DAGLA DAP DARS2 DBF4 DBI DBN1 DBNL DBX1 DCAF13 DCC DCHS1 DCHS2 DCLK1 DCLK2 DCT DCTN4 DCTPP1 DDC DDX25 DDX31 DDX54 DEK DENND1B DENND6B DEPDC1 DEPDC1B DGKB DGKK DGKZ DHFR DHX37 DIO3 DIP2B DIPK2A DIRAS2 DISP2 DLG2 DLG4 DLG5 DLGAP3 DLGAP5 DLL1 DLL3 DLL4 DLX1 DLX2 DLX5 DLX6 DMD DMRT3 DMRTA1 DMRTA2 DMTN DNA2 DNAAF1 DNAAF10 DNAAF3 DNAAF5 DNAH9 DNAJC15 DNAJC3 DNAJC6 DNASE2 DNM1 DNM3 DNMT3A DNMT3B DNPH1 DOCK1 DOCK3 DOCK4 DOCK5 DOCK6 DOK4 DORIP1 DPF3 DPH2 DPM1 DPPA4 DPY19L1 DPYSL2 DRAXIN DRC8 DRD2 DRP2 DSC2 DSCAM DSEL DSG2 DSN1 DSP DTL DTNB DTX1 DTX2 DTX4 DUSP15 DUSP4 DUSP6 DYNC1H1 DYRK1A DYRK3 E2F1 E2F2 E2F7 EBF2 EBF3 EBF4 EBPL ECEL1 ECI2 ECT2 EDC4 EDEM2 EDIL3 EEF2K EEIG2 EFCAB11 EFCAB12 EFEMP1 EFHD1 EFNA4 EFNA5 EFNB1 EFNB3 EFS EGR1 EHD4 ELAPOR1 ELAVL2 ELAVL4 ELF1 ELFN2 ELK3 ELL2 ELMO1 ELMO2 ELN ELOVL2 ELP4 EMC2 EMILIN3 EML3 EML5 EMP2 ENC1 ENO1 ENO2 ENOX1 ENTPD4 ENTPD6 ENTREP2 EOMES EPB41 EPB41L1 EPB41L2 EPHA4 EPHA5 EPHA7 EPHB1 EPHB4 EPHX1 EPM2AIP1 EPOP ERBB4 ERC1 ERCC6L ERGIC1 ERI1 ERLIN1 ERMAP ERO1B ESF1 ESPL1 ESYT1 ETV6 EVI5L EVL EXO1 EXOSC8 EXOSC9 EXT1 EXTL1 EYA2 EZH2 EZR FAH FAHD2B FAM110A FAM111B FAM117A FAM124A FAM13A FAM13C FAM149A FAM161B FAM167A FAM168A FAM171A2 FAM181B FAM20C FAM222A FAM229B FAM241B FAM78B FANCD2 FANCE FANCI FARP1 FAT1 FAT3 FBL FBLIM1 FBLL1 FBLN2 FBN1 FBN2 FBXL18 FBXL20 FBXL7 FBXO41 FBXO5 FBXO8 FBXW2 FDX1 FEM1A FER FERMT2 FEZF1 FEZF2 FGF14 FGF19 FGF3 FGFR1 FGFR1OP2 FGFR2 FGFR3 FGFRL1 FHOD1 FIGN FILIP1 FJX1 FKBP10 FKBP14 FLNC FLRT1 FLRT2 FMN2 FN1 FNBP1L FNDC3B FNDC4 FNDC5 FNIP2 FOXG1 FOXJ3 FOXM1 FOXN4 FOXO6 FOXP2 FOXP4 FPGT FRA10AC1 FREM2 FRMD3 FRMD4B FRMD6 FRS3 FRY FRZB FSCN2 FST FSTL1 FTO FXN FXYD6 FYCO1 FZD1 FZD2 FZD4 FZD5 FZD7 FZD8 GAB2 GABBR1 GABRA2 GABRA3 GABRB2 GABRB3 GABRD GABRE GABRG1 GABRG2 GABRQ GAD1 GAD2 GADD45A GADD45G GAL GALM GALNT10 GALNT12 GALNT13 GALNT16 GALNT18 GALNT7 GALNT8 GALNT9 GAP43 GAR1 GAREM1 GARNL3 GAS2L1 GAS2L3 GATM GBF1 GCA GCAT GCK GCNT1 GDF7 GDPD2 GEMIN2 GFOD1 GFOD2 GFPT2 GFRA1 GFY GGA2 GGCT GGN GINS1 GINS2 GINS3 GINS4 GIT2 GJA1 GJD2 GLA GLDC GLI2 GLI3 GLIS3 GLMP GLRX GLUL GLYCTK GMDS GMNC GMNN GNAI2 GNAL GNAO1 GNAS GNG12 GNG5 GNL1 GNL3 GNPNAT1 GNPTAB GNRH1 GOLIM4 GOSR2 GPBP1L1 GPC3 GPLD1 GPR137B GPR137C GPR162 GPR173 GPR176 GPR27 GPR39 GPR45 GPR50 GPR6 GPR63 GPRASP2 GPRC5B GPRC5C GPRIN3 GPSM1 GPSM2 GPX1 GPX8 GRB10 GREB1 GREB1L GREM2 GRIA1 GRIA2 GRIA4 GRID2 GRIK2 GRIK3 GRIK5 GRIN2B GRIN3A GRM1 GRM3 GRM7 GRTP1 GSN GSTP1 GTF2F2 GTF2H2 GTF2H3 GTF2IRD1 GTSE1 GUCY1A2 GVQW3 GYS1 H1-0 H1-2 H2AJ H2AX H2AZ1 HACL1 HAS3 HAT1 HAUS4 HAUS6 HAUS8 HCN2 HCN4 HCRT HDAC6 HEATR5B HEBP1 HECTD4 HEG1 HELB HELLS HEPH HERC1 HES1 HES6 HEXB HEY1 HGSNAT HHAT HIBADH HIBCH HIVEP2 HJURP HK2 HLA-DQB1 HLA-E HMGA2 HMGB1 HMGB2 HMGCLL1 HMGN2 HMGN3 HMGN5 HMMR HNRNPA2B1 HNRNPM HPCAL4 HPRT1 HPS1 HRH3 HS3ST1 HS3ST2 HS3ST4 HSD11B1L HSD11B2 HSD17B1 HSDL2 HSP90B1 HSPA12A HSPB1 HSPD1 HSPE1 HSPG2 HSPH1 HTRA1 HUWE1 ICA1L ICE2 ID1 ID2 ID3 IDE IDH3A IER2 IER3 IER5 IER5L IFFO2 IFITM2 IFITM3 IGDCC3 IGF2BP1 IGFBP4 IGFBPL1 IGLON5 IGSF1 IGSF21 IGSF22 IKBIP IL13RA1 IL17RA IL6ST ILDR2 IMPA2 INAVA INCENP INHBB INPP1 INPP4A INPPL1 INSM1 INSR INSRR INSYN1 INTS14 INTS6 IPO13 IQCN IQGAP1 IQGAP3 IQSEC1 IQSEC2 IQSEC3 IRAK4 IRF2BP2 IRF2BPL IRGQ ISL1 ISLR2 ITGA2 ITGA3 ITGA5 ITGA6 ITGAV ITGB3BP ITGB5 ITPK1 ITPKB IVNS1ABP JAG1 JAK2 JAM2 JAM3 JPH4 JRK KANK2 KANTR KATNAL2 KBTBD11 KCNA3 KCNAB1 KCNAB2 KCNB1 KCNB2 KCNC1 KCNC3 KCNF1 KCNG1 KCNJ9 KCNK10 KCNMA1 KCNN3 KCNQ2 KCTD15 KCTD7 KDR KDSR KIAA0319 KIAA0513 KIAA1549 KIAA1549L KIAA1755 KIAA1958 KIDINS220 KIF11 KIF14 KIF15 KIF18A KIF18B KIF19 KIF1A KIF1B KIF1C KIF20A KIF20B KIF21B KIF22 KIF23 KIF24 KIF26B KIF2C KIF3C KIF4A KIF5A KIFC1 KIFC3 KIRREL1 KISS1R KIT KITLG KLC1 KLC4 KLF12 KLF13 KLF16 KLF6 KLHDC10 KLHDC8A KLHDC8B KLHL1 KLHL11 KLHL14 KLHL18 KLHL25 KLHL3 KLHL35 KLHL4 KLHL42 KMT2C KMT5B KNL1 KNOP1 KRABD2 KREMEN1 KRT8 KSR2 L1CAM LAMB1 LAMB2 LAP3 LAPTM4A LAPTM4B LARP7 LASP1 LDAF1 LDAH LEF1 LFNG LGALS3BP LGI2 LGMN LGR4 LGR5 LHFPL2 LHFPL4 LHFPL6 LHX2 LHX9 LIMCH1 LIMD1 LIMS1 LIN9 LITAF LIX1 LMO2 LMTK2 LMTK3 LMX1A LNP1 LOC102724428 LOC122526780 LOC728743 LONRF1 LONRF2 LOXL2 LPAR1 LPAR4 LPAR6 LRAT LRATD1 LRATD2 LRCH1 LRFN1 LRIG3 LRP1 LRP10 LRP2 LRP4 LRP8 LRR1 LRRC17 LRRC55 LRRC75B LRRC8C LRRN1 LRRTM3 LSM6 LSR LTA4H LTBP1 LTBP3 LTBP4 LTV1 LURAP1L LUZP1 LUZP2 LY6H LYAR LYPD1 LYPD6 MAB21L1 MAB21L2 MACF1 MAD2L1 MADD MAF MAFB MAFF MAGED1 MAGED4B MAGEL2 MAGI2 MAGOH MAGOHB MAGT1 MAL MALT1 MAML2 MAML3 MAMLD1 MAN2A1 MAN2B2 MANEA MANF MAP1LC3A MAP3K1 MAP3K20 MAP3K3 MAP3K9 MAP7 MAP7D3 MAPK4 MAPK8IP3 MAPKAPK2 MAPKAPK3 MAPRE3 MAPT MARCHF1 MARCHF4 MARCHF6 MAST3 MAST4 MASTL MAT2B MB21D2 MBNL3 MBOAT7 MBP MCAM MCCC2 MCF2L MCHR1 MCIDAS MCM10 MCM2 MCM3 MCM4 MCM5 MCM6 MCM7 MCM9 MCTP1 MDFIC MDGA2 MECOM MECP2 MED12L MED30 MED4 MEF2C MEGF8 MEIS3 MELK MELTF MERTK MEST METTL15 MFAP4 MFGE8 MFNG MGAT3 MGAT4A MGAT4B MGAT4C MGAT5 MGME1 MGMT MGRN1 MGST1 MIB1 MID1 MID2 MINAR1 MINDY1 MIPEP MIS18A MIS18BP1 MKI67 MLF1 MLLT1 MLXIP MMP14 MMP17 MMP24 MMS22L MNT MOB1A MOB3B MOV10 MPP2 MPP3 MPPED1 MPPED2 MPRIP MRC2 MREG MROH1 MRPL11 MRPL14 MRPL16 MRPL3 MRPS6 MRTO4 MSI1 MSL1 MSRA MSX1 MTAP MTCL1 MTCL2 MTFR1 MTHFD1 MTHFD2L MTM1 MTMR10 MTMR4 MTMR7 MTSS1 MTUS1 MTUS2 MUC3A MXD1 MXD4 MYB MYBL1 MYBL2 MYCBP MYCBP2 MYCL MYCN MYH7 MYL12A MYLIP MYLK MYO10 MYO18A MYO1E MYO3A MYO5A MYOF NAALAD2 NACAD NAF1 NALCN NALF2 NANS NAP1L3 NASP NAT10 NBEA NBPF1 NBPF19 NCAN NCAPD2 NCAPG NCAPG2 NCAPH NCBP3 NCKAP5 NCOA7 NDC1 NDC80 NDE1 NDRG2 NDRG3 NDST1 NDST3 NDST4 NEDD1 NEDD4L NEDD9 NEFH NEFL NEK11 NEK2 NEK6 NEK7 NEMP1 NET1 NEURL1 NEURL1B NEUROD1 NEUROD4 NEUROG1 NEUROG2 NEXMIF NFAT5 NFATC4 NFE2L2 NFE2L3 NFKB2 NFKBIB NGB NGFR NHLH1 NHLH2 NHS NHSL1 NHSL2 NIBAN2 NIF3L1 NIN NINJ1 NIP7 NISCH NKAIN2 NKAIN4 NKD1 NLGN2 NLGN3 NME4 NMNAT2 NMNAT3 NOC3L NOG NOL4 NOP14 NOPCHAP1 NOS1AP NOTCH1 NOTCH2 NOTCH3 NOVA1 NPM1 NPR2 NPTX1 NPTX2 NPY2R NQO1 NR2E1 NR2F1 NR2F2 NR4A2 NRARP NRCAM NRG1 NRG3 NRGN NRIP3 NRN1 NRP1 NRSN1 NRXN2 NRXN3 NSD3 NSF NSRP1 NT5C2 NT5DC1 NTMT1 NTN1 NTRK1 NTS NUAK2 NUDT1 NUDT15 NUDT3 NUDT4 NUDT5 NUF2 NUMBL NUP107 NUP37 NUP62CL NUTM2D NWD2 NXN NXPH1 NXPH4 OAF OAZ2 OCIAD2 OLFM1 ONECUT3 OPN3 OPRL1 ORAI1 ORC1 ORC6 OSBPL1A OSBPL3 OSBPL5 OSGIN2 OSTC OTP OTX1 OXCT1 OXR1 OXTR P2RX3 P3H4 P4HA1 P4HA2 PACC1 PACS1 PACS2 PACSIN1 PAG1 PAICS PAK3 PAK5 PALM PALM3 PALS2 PAQR3 PARD3B PARP1 PARP4 PARP6 PARP8 PARPBP PAX6 PBK PBXIP1 PCBD1 PCDH1 PCDH18 PCDH19 PCDH7 PCDH9 PCDHA12 PCDHA4 PCDHA6 PCDHAC1 PCDHAC2 PCDHB12 PCDHB14 PCDHB15 PCDHB3 PCDHGA10 PCDHGB7 PCLO PCNA PCP4 PCSK5 PCSK6 PCTP PCYT1B PDE10A PDE1B PDE4A PDE4D PDE4DIP PDE7A PDE9A PDGFD PDIA4 PDLIM4 PDLIM5 PDPN PDZD4 PDZRN3 PDZRN4 PEA15 PEG10 PEX5L PFAS PFKFB4 PFKM PFKP PGBD5 PGM2 PGPEP1 PHACTR1 PHACTR3 PHC1 PHF2 PHF21A PHF5A PHGDH PHLDA1 PHLDB1 PHLDB2 PHTF2 PIANP PIF1 PIGA PIGBOS1 PIGW PIMREG PIP4K2B PIR PKMYT1 PKN3 PKNOX1 PKNOX2 PKP2 PLAAT3 PLAG1 PLCB1 PLCB2 PLCD4 PLCE1 PLCL1 PLCXD1 PLCXD2 PLEC PLEKHA4 PLEKHA7 PLEKHA8 PLEKHB1 PLEKHF2 PLEKHG3 PLEKHH1 PLEKHM3 PLIN3 PLIN5 PLK1 PLK3 PLK4 PLOD2 PLPP3 PLPPR1 PLTP PLXDC2 PLXNA1 PLXNA2 PLXNA3 PLXNB3 PMAIP1 PMEL PMM1 PNMA2 PNMA8A PNMA8B PNP PNPLA6 PNPT1 POC1A POC1B PODXL POFUT3 POGLUT2 POGLUT3 POGZ POLR1H POLR3K POMK PON1 POP1 POPDC1 POR POU2F1 POU3F3 PPAT PPFIA4 PPIF PPIL6 PPM1E PPM1K PPP1R13B PPP1R14C PPP1R17 PPP1R9A PPP2R2B PPP2R2C PPP2R5A PRCP PRDM10 PRDM11 PRDM8 PRDX1 PRDX4 PRDX6 PREPL PREX2 PRICKLE1 PRKACB PRKAR1B PRKCA PRKCB PRKCI PRKD3 PRMT2 PRMT3 PRMT8 PROM1 PROX1 PRPS1 PRPS2 PRR11 PRR29 PRR7 PRSS23 PSD2 PSMG1 PSMG2 PSPN PSRC1 PSTPIP2 PTBP1 PTCH1 PTCH2 PTCHD1 PTCHD4 PTGER3 PTGFRN PTH2 PTK7 PTN PTPN14 PTPN5 PTPRD PTPRE PTPRJ PTPRN PTPRN2 PTPRZ1 PTTG1 PUM3 PUS7 PVR PWWP2B PWWP3B PXN PYGL QKI QSOX1 RAB26 RAB27B RAB34 RAB3C RAB9B RACGAP1 RAD18 RAD51AP1 RAD54L RADIL RADX RAI1 RALGPS1 RALYL RANBP1 RAPGEF1 RAPGEF2 RAPGEF5 RAPH1 RARA RASD1 RASL10B RASL11B RASSF3 RASSF8 RBBP8 RBFOX1 RBFOX2 RBFOX3 RBM20 RBM24 RBM38 RBM47 RBM4B RBMS1 RCC1 RCL1 RCOR2 RDH10 REEP2 REEP4 RELN REPS2 REST RET REXO2 RFC2 RFC3 RFC4 RFC5 RFTN2 RFX1 RFX2 RFX5 RFXANK RGMB RGS14 RGS16 RGS2 RGS20 RGS5 RGS8 RHBDL3 RHOBTB1 RHOBTB2 RHOBTB3 RHOC RHOG RHOU RHPN2 RIDA RIMBP2 RIMKLA RIMS1 RIMS4 RIOK1 RIPK1 RIPK2 RMC1 RMI2 RNASEH2B RNF112 RNF123 RNF182 RNFT2 ROBO1 ROBO3 ROR1 RP9 RPA1 RPA3 RPF2 RPGR RPL39L RPP25 RPS27L RPS6KA2 RREB1 RRM1 RRM2 RRS1 RSPH1 RSPO2 RTKN2 RTL5 RTL6 RTN1 RTN4RL1 RTN4RL2 RTP1 RTP5 RUNDC3A RUSC2 RXRA RYK S100A10 S1PR3 SACK1D SALL3 SALL4 SAMD10 SAMD11 SAMD14 SAMHD1 SAP30 SAPCD2 SAT1 SATB2 SAV1 SBF1 SBK1 SBK2 SCAMP2 SCARF2 SCG5 SCGN SCHIP1 SCML2 SCML4 SCN2A SCN3A SCN3B SCPEP1 SDC3 SDC4 SDF2L1 SEL1L3 SELENBP1 SELENOM SEMA3C SEMA3D SEMA3F SEMA4A SEMA4B SEMA4C SEMA4D SEMA5A SEMA6A SEMA6C SEPTIN10 SEPTIN3 SEPTIN4 SEPTIN5 SERP2 SERPINB6 SERPING1 SERPINH1 SERPINI1 SERTAD1 SERTAD2 SERTAD3 SETBP1 SETD1B SEZ6L SFRP1 SFRP2 SGIP1 SGO2 SGSM1 SH3BGRL SH3D19 SH3PXD2A SHANK1 SHANK2 SHANK3 SHC3 SHD SHISA6 SHISA7 SHISAL1 SHMT1 SHMT2 SHQ1 SHTN1 SIAH3 SIDT2 SIGIRR SIN3B SINHCAF SIPA1 SIX3 SIX5 SKA3 SKP2 SLC10A4 SLC12A5 SLC12A6 SLC16A1 SLC16A10 SLC16A3 SLC17A7 SLC18A1 SLC18A3 SLC1A1 SLC1A2 SLC1A4 SLC1A5 SLC1A6 SLC22A15 SLC22A23 SLC23A2 SLC24A1 SLC25A10 SLC25A23 SLC29A4 SLC2A13 SLC30A4 SLC32A1 SLC35B3 SLC35D4 SLC35E2B SLC35F3 SLC35F4 SLC35G1 SLC37A1 SLC39A11 SLC3A2 SLC41A1 SLC41A2 SLC44A1 SLC44A3 SLC45A1 SLC45A3 SLC4A2 SLC4A3 SLC4A8 SLC67A1 SLC6A1 SLC6A15 SLC6A9 SLC71A2 SLC8A2 SLC8A3 SLC8B1 SLC9A7 SLC9A9 SLC9B2 SLCO3A1 SLIT3 SLITRK1 SLITRK2 SLITRK5 SLITRK6 SLX4 SMAD3 SMAD7 SMAD9 SMARCA2 SMARCC2 SMARCD3 SMC2 SMC4 SMC5 SMIM10L2A SMIM17 SMIM30 SMIM32 SMIM45 SMPD3 SMURF2 SNAPC1 SNPH SNRNP48 SNRPA SNRPB SNTB2 SNX10 SNX2 SNX33 SNX5 SOBP SOCS7 SORBS3 SORCS1 SORCS2 SORL1 SOX1 SOX13 SOX2 SOX21 SOX3 SOX6 SP8 SP9 SPAG1 SPAG17 SPAG5 SPAG6 SPARC SPART SPATA18 SPATA20 SPATA31H1 SPATS2L SPC24 SPC25 SPDL1 SPEF1 SPINK5 SPOCK1 SPPL2A SPRED2 SPRED3 SPRY4 SPSB1 SPSB4 SPTAN1 SPTBN1 SRCIN1 SREBF2 SRGAP1 SRGAP3 SRRM3 SRSF1 SRSF2 SRSF3 SS18 SSB SSTR2 ST18 ST6GAL2 ST8SIA2 ST8SIA3 STAG1 STAG3 STAMBPL1 STAR STARD13 STARD8 STAT1 STC1 STIL STK17A STK26 STK3 STK32C STK35 STK38L STOML1 STOML2 STON1 STON2 STRA6 STRIP1 STRN4 STX1B STXBP5 SUCLG2 SULF1 SUMF1 SUMF2 SUSD2 SUSD4 SUSD6 SUV39H2 SV2A SVIP SVOP SWAP70 SYBU SYDE1 SYNDIG1 SYNE1 SYNGAP1 SYNGR1 SYNGR2 SYNJ1 SYNM SYPL1 SYT1 SYT16 SYT2 SYT4 SYTL2 TACC3 TAF8 TAFA2 TAGLN2 TAGLN3 TANC1 TANC2 TANGO6 TANK TAOK3 TBC1D12 TBC1D16 TBC1D24 TBC1D31 TBC1D8 TBKBP1 TCAP TCERG1L TCF19 TCF20 TCF3 TCF4 TCF7 TCF7L1 TCF7L2 TCFL5 TCP10L TCTA TEAD2 TEAD3 TECPR2 TEKT1 TENM4 TET3 TEX30 TFAP2A TFAP2C TFAP4 TFB2M TFDP2 TGDS TGIF1 TGIF2 TH THBS1 THG1L THOC3 THOC6 THRA THSD4 THTPA THY1 THYN1 TIAM2 TICRR TIE1 TIMCC TIMELESS TIMM10 TIMM50 TIMP3 TINCR TIPE1 TJP1 TJP3 TK1 TLE1 TLE4 TM2D1 TM7SF3 TMA16 TMED5 TMEM108 TMEM109 TMEM120A TMEM123 TMEM130 TMEM132A TMEM132C TMEM132D TMEM143 TMEM145 TMEM151B TMEM158 TMEM167A TMEM176A TMEM177 TMEM178B TMEM179 TMEM181 TMEM209 TMEM231 TMEM237 TMEM255B TMEM271 TMEM38B TMEM41A TMEM51 TMEM63C TMEM87B TMEM8B TMEM98 TMPO TMTC1 TMTC2 TMX1 TNFRSF10D TNFRSF19 TNIK TNRC6B TNRC6C TNS1 TNS3 TOE1 TOM1L1 TOM1L2 TOP2A TOR3A TOX TOX3 TP53 TP53I13 TP73 TPBG TPD52 TPPP3 TPX2 TRA2B TRAM1 TRAM2 TRANK1 TRH TRHDE TRIB3 TRIL TRIM21 TRIM25 TRIM26 TRIM46 TRIM5 TRIM56 TRIM59 TRIM62 TRIM65 TRIM67 TRIO TRIOBP TRIP10 TRIP13 TRIP6 TRMT11 TRMT2B TRMT6 TROAP TRPC4 TSC2 TSHZ2 TSKU TSPAN11 TSPAN12 TSPAN15 TSPAN18 TSPAN33 TSPAN6 TSPAN9 TSPYL4 TST TTBK1 TTC23 TTC3 TTC38 TTC9B TTF1 TTF2 TTK TTLL6 TTPAL TTR TTYH2 TTYH3 TUB TUBB6 TULP4 TUNAR TVP23A TWSG1 TYMS TYRO3 UACA UBA1 UBALD2 UBE2C UBE2E2 UBE2L6 UBE3D UCHL1 UCP2 UHRF1 UMODL1 UNC13A UNC13B UNC13C UNC5D UNC79 UNC80 UNCX USP1 USP11 USP13 USP22 USP27X USP32 USP44 USP45 USP51 UST UTP14A UTP20 UVRAG UXS1 VAMP3 VASH1 VASP VAT1L VAV2 VCAN VEGFA VGF VGLL4 VIM VPS13D VPS39 VPS53 VRK1 VSX1 VWA1 VWA5A VWC2 WDFY2 WDHD1 WDR12 WDR37 WDR43 WDR62 WDR83 WDR86 WDTC1 WIPF1 WIPF3 WIPI1 WLS WNK2 WNK3 WNT10B WNT3 WNT4 WNT5A WNT7B WNT8B WNT9A WSCD1 WSCD2 WWC1 WWC2 WWOX XBP1 XDH XKR4 XPNPEP1 XPO6 XPOT XRCC2 XYLT1 YAP1 YBX3 ZBED3 ZBTB16 ZBTB18 ZBTB4 ZBTB46 ZBTB7B ZBTB8B ZC3H12C ZC3H7B ZCCHC18 ZCCHC9 ZDHHC12 ZDHHC15 ZEB2 ZFHX2 ZFHX3 ZFP36L1 ZFP36L2 ZFP69B ZFP90 ZFYVE9 ZHX2 ZHX3 ZIC1 ZIC2 ZIC3 ZKSCAN2 ZMAT4 ZMIZ2 ZMYM3 ZMYND10 ZMYND11 ZNF10 ZNF17 ZNF250 ZNF264 ZNF275 ZNF304 ZNF324 ZNF385C ZNF445 ZNF460 ZNF470 ZNF474 ZNF484 ZNF486 ZNF506 ZNF532 ZNF536 ZNF540 ZNF543 ZNF544 ZNF548 ZNF605 ZNF608 ZNF618 ZNF646 ZNF671 ZNF674 ZNF69 ZNF704 ZNF708 ZNF71 ZNF710 ZNF713 ZNF718 ZNF749 ZNF771 ZNF772 ZNF774 ZNF778 ZNF792 ZNF8 ZNF805 ZNF853 ZNF892 ZNF91 ZNG1B ZNRF3 ZSCAN2 ZSCAN26 ZSCAN9 ZSWIM3 ZSWIM5 ZWINT ZZEF1
